Paper: PMC8806366
Source: Rummagene, which extracts columns of genes from supplementary tables. Genes are given as human symbols even where the study used another organism, and not in the table's order.

Column: ct9-13-e00452-s001.docx-0-Unnamed_0
Caption: SUPPLEMENTARY MATERIAL
Genes (5): FAP, DPP4, DPP9, PPIA, DPP8
